Source: Rummagene, which extracts columns of genes from supplementary tables. Genes are given as human symbols even where the study used another organism, and not in the table's order.

Genes (5): CYP1A2, CYP2C19, CYP2C9, CYP2D6, CYP3A4
Column: metabolites-12-01014.nxml--Cytochrome
Caption: The in silico predictions for hepatotoxicity are shown in **Table 4**  In silico prediction of chemical toxicity and inhibitory effect for the hepatic cytochromesCYP1A2CYP2C19CYP2C9CYP2D6CYP3A4

Paper: PMC9696916
